Paper: PMC3546712
Source: Rummagene, which extracts columns of genes from supplementary tables. Genes are given as human symbols even where the study used another organism, and not in the table's order.

Column: ijms-13-16636.nxml--Cell_Surface_Markers
Genes (5): PROM1, ABCB5, CD24, THY1, CD44
